Paper: PMC3537330
Source: Rummagene, which extracts columns of genes from supplementary tables. Genes are given as human symbols even where the study used another organism, and not in the table's order.

Column: v1.xml-Table_2-Gene_Symbol
Genes (47): AGT ANG APOE ATF3 ATM BIRC5 CA9 CALR CCL18 CCNE2 CLU CPA1 CRH CTNNA1 CXCL8 DMBT1 DSC2 ERBB2 FBXO9 FGF22 GAPDH IL1RAP ITGB5 KRT20 MCOLN1 MMP1 MMP10 MMP12 MMP9 MXRA8 NRG3 NUSAP1 PGK1 PLAU PLOD2 PPIA RAB1A SCG3 SEMA3D SERPINE1 SNAI2 SYNGR1 TERT TLR2 TMEM45A UBC VEGFA

Column: v1.xml-Table_3-Gene_Symbol
Genes (16): AGT ANG CA9 CCL18 CRH DMBT1 DSC2 ERBB2 MMP12 MMP9 MXRA8 RAB1A SEMA3D SYNGR1 TMEM45A VEGFA
